Paper: PMC5080659
Gene lists read by software from the paper's tables and supplementary files (Rummagene). Names were converted to human gene symbols, whatever the organism studied; row order is not kept.

Column: v1.xml-Table_1-Abbreviation
Genes (6): PNMT HSFX1 BCR FURIN CEL FLT3LG
